Paper: PMC13685806
Gene lists read by software from the paper's tables and supplementary files (Rummagene). Names were converted to human gene symbols, whatever the organism studied; row order is not kept.

Column: msag258_supplementary_data.pdf-116-Gene_symbol
Genes (18): COXFA4, CPSF6, CYFIP1, HTR3C, HTR3D, INPP1, MIX23, MRPL50, MUC4, OAZ1, PFDN4, PIGX, SGO1, SYNJ1, TMEM183A, TPT1, USP6NL, ZNF385B

Column: msag258_supplementary_data.pdf-117-EIF3M
Genes (16): ALPL, CCT6A, GLI2, IDH1, MAP3K7, MSL3, MYO3B, NRP2, OSBPL9, PLAA, PPIL3, PRKAG2, PUM1, RPS6KA1, SLC23A3, SPEG

Column: msag258_supplementary_data.pdf-118-Unknown
Genes (17): ABCA13, AIP, CD1A, CRP, DYNC1I1, DYNLL1, EIF3M, INMT, MMGT1, NBPF3, PI4KB, RHBG, TARP, TTC24, UPP1, USP53, ZSCAN21

Column: msag258_supplementary_data.pdf-119-RPL22L1
Genes (15): ACOT11, AKNAD1, ATP5F1A, C1orf87, CYP4A11, ECHDC2, GAPDH, HFM1, IDH1, MROH2A, NRDC, RALY, RTP5, ST6GALNAC3, WBP11

Column: msag258_supplementary_data.pdf-120-POLN
Genes (16): AFF1, BRCC3, CENPE, ELOC, FRAS1, HERC6, HTT, MAN2B2, NAP1L1, PDS5A, PRDX1, RPS12, SH3BP2, SULT1B1, UBE2F, WBP11

Column: msag258_supplementary_data.pdf-121-SUSD1
Genes (21): AADAT, ACBD5, ALDH1B1, CISD1, CSNK1E, FBXO16, GAPDH, HTD2, LIMS1, PPFIA1, PPP2R2A, R3HCC1, RPS12, SDS, SECISBP2, SHOC1, SPATA31E1, SPATA31F1, SRSF3, STX17, TTLL8

Column: msag258_supplementary_data.pdf-122-Unknown
Genes (18): APOL3, CACNA2D4, CERK, CHADL, COQ10B, CREBL2, EEF1A1, EP300, KLRF1, NPTXR, OR6C3, PPARA, PSMC6, SLC15A5, SMCO2, TAS2R42, TAS2R8, WASHC4

Column: msag258_supplementary_data.pdf-123-RBMS2
Genes (20): C12orf56, DIAPH1, DUSP14, EIF2S3, ELP4, FAM194C, FDPS, HMGN1, KRT85, KRT86, LYZ, OCIAD1, OR2T11, OSBPL8, P4HA2, RPL19, THTPA, TIMD4, TMPRSS12, WTAP

Column: msag258_supplementary_data.pdf-124-Unknown
Genes (18): AFG3L2, ARID5A, ATL2, COLGALT1, CYP4F22, GCC2, GCSH, H3-4, MAU2, NLRC4, NOP58, OR10H4, REEP1, SRD5A1, ST13, TRIM17, YJU2B, ZC3H6

Column: msag258_supplementary_data.pdf-125-ANTXR1
Genes (15): ABO, ANKRD31, COX7B, GAREM2, MSH6, NANOG, ODC1, PAEP, PIF1, POMT1, PRPF38A, RPS4X, SOHLH1, SPRED1, ZC3H14

Column: msag258_supplementary_data.pdf-126-RPL7
Genes (18): ANKRD26, CBFA2T2, CEP152, CSDE1, CYRIB, EEF1G, FADS2, FAM110B, FLVCR2, H2BC3, HSPA8, LGALS3, MRPL42, NONO, TRAPPC9, TYW2, UQCRB, YTHDF3

Column: msag258_supplementary_data.pdf-127-TOP1MT
Genes (11): ACAT2, CFAP206, KIF25, PKIB, PLG, PPFIA1, RPL35A, RPS6KA2, UMAD1, UTP14A, ZC2HC1B

Column: msag258_supplementary_data.pdf-128-Unknown
Genes (14): ABHD16B, AKR1C4, ANKRD26, BPIFB6, COG3, KIAA1755, MMP24, NAPB, NEK5, NINL, NUFIP1, PCDH8, SERPINB6, STMN1

Column: msag258_supplementary_data.pdf-129-Unknown
Genes (13): ATMIN, CADM1, DLAT, GUCY2F, IL18, JHY, LDHB, LRP4, OR2AT4, SLC35C1, TIA1, TMPRSS5, UBASH3B

Column: msag258_supplementary_data.pdf-130-FNBP4
Genes (19): CATSPERE, CCT6A, CPLANE1, HMGN1, IGFN1, IPO11, OR5AP2, PER3, PRAMEF12, PTP4A1, PTPRB, RABIF, RNPEP, RPS3, SLC45A2, TMCC2, TMEM51, TRA2B, WDR26

Column: msag258_supplementary_data.pdf-131-RPL26L1
Genes (10): ACAD10, EIF3M, FES, HIGD1A, MYADM, PPFIA1, PPP1CC, RPL19, SNRPN, TCL1B

Column: msag258_supplementary_data.pdf-132-ACAD10
Genes (15): CD33, EI24, FBXO27, HIPK4, HYDIN, KSR2, MYO18B, OSCAR, PTPRH, SERPIND1, TCEAL8, TMEM191B, TPRX1, UBQLN4, ZNF160

Column: msag258_supplementary_data.pdf-133-CNOT1
Genes (19): BCL9, CFAP100, CFAP92, COPG1, DHX58, FBF1, MEAK7, MRM1, NUFIP2, OR4D2, OSTC, PCTP, RNF222, RNF43, RPL5, RPS12, SFR1, SPAG9, WSB1

Column: msag258_supplementary_data.pdf-134-Unknown
Genes (17): ABLIM1, ALS2CL, C18orf63, C3orf49, DCLRE1A, DNAJA1, HMGB1, KIF9, MTCL1, PDHB, PNLIPRP1, RMC1, SERPINB13, TNFRSF10A, TOMM20, TRH, WDR6

Column: msag258_supplementary_data.pdf-135-PNLIPRP1
Genes (9): BLVRA, C4A, CAPN11, CFAP46, MYL12B, OVCA2, PRL, TSBP1, WDR11

Column: msag258_supplementary_data.pdf-136-DST
Genes (19): CARS1, CHST3, EEF1A1, EIF1B, GGTA1, IFITM1, MRGPRD, PRAMEF12, PRR33, PSME1, PTPN20, RPS8, SH2D4B, SLC22A10, SLC22A11, SPTBN2, TMEM254, UBTFL1, ZFAND4

Column: msag258_supplementary_data.pdf-137-RPS15A
Genes (16): ADAM18, GJC1, GSR, GTF2I, IL32, KIAA1191, METRN, NCAPH2, OR1F1, RNF122, RPL19, RPLP1, RPS3A, WRN, ZNF597, ZNF75A

Column: msag258_supplementary_data.pdf-138-ABCA3
Genes (17): ARPC1A, CD200R1, CLDN16, CPSF6, FTH1, HNRNPA3, KIF19, MAD1L1, MOGAT3, MRPL50, MUC12, MUC4, PILRA, SYNJ1, TMEM184A, TNFSF10, ZBED8L

Column: msag258_supplementary_data.pdf-139-AADAC
Genes (21): ACTR3, ALPL, AS3MT, CCM2, CCT6A, CRP, CRTC2, DUSP12, EPB41, GON4L, LY9, MAP3K7, METTL8, MSL3, OR10K1, PLAA, RHBG, SLC23A3, SLC25A12, TMEM39B, TPT1

Column: msag258_supplementary_data.pdf-140-GAPDH
Genes (16): AHSA1, ARID3A, C1orf87, ERMAP, ESPNL, FNDC9, ICAM1, JAK1, MAPRE2, MIGA1, NACA, OR2G2, OR2T11, PLEKHA1, ST3GAL3, TIMD4

Column: msag258_supplementary_data.pdf-141-CCDC130
Genes (17): ABCA13, ABCB1, AIP, CBX1, CRTC1, DDX39A, DHX15, FKBP9, HNRNPK, RFC1, RPS7, SKP2, SMKR1, TARP, TAS2R40, TRIM17, WNT2

Column: msag258_supplementary_data.pdf-142-RPS11
Genes (16): CCT2, COQ10B, EP300, FRAS1, HSPA8, KLRF1, MAN2B2, NAP1L1, OR6C3, PSMC6, RPS23, SULT1B1, TAPBPL, TAS2R10, TCP11L2, UVSSA

Column: msag258_supplementary_data.pdf-143-OCIAD1
Genes (19): ACTR3, ADAM28, ASNSD1, CNTFR, CNTNAP3, CUTA, ERH, FAM194C, HTD2, IFNB1, KRT3, KRT77, PFN2, RPL19, RPL7, SH3YL1, TIPIN, TMED2, ZNF169

Column: msag258_supplementary_data.pdf-144-Unknown
Genes (17): CCDC170, CYP19A1, EEF1G, FLVCR2, GALNT1, KIF25, MKRN1, NIPSNAP2, NLRC4, ODC1, PDE7A, PIF1, PNLDC1, RPL6, RTN1, TEAD2, ULBP1

Column: msag258_supplementary_data.pdf-145-Unknown
Genes (14): CFAP206, CMPK1, COL9A1, ECT2L, EIF3E, MMP24, MTFR1, RPS9, SERPINB6, TAAR2, TAAR6, UMAD1, UTP14A, VAPB

Column: msag258_supplementary_data.pdf-146-RBBP8NL
Genes (16): AKR1C4, ATMIN, ATP5F1C, ATP5MG, BCO2, CAP1, EEF1A1, FBH1, JHY, LDHB, NINL, OR52B4, SLC35C1, SURF1, TIA1, TMPRSS5

Column: msag258_supplementary_data.pdf-147-OR8K1
Genes (12): AIDA, C4BPA, EPSTI1, NEK5, NIBAN1, NUFIP1, PCDH8, PER3, PTPRB, RNPEP, SPATA13, TRA2B

Column: msag258_supplementary_data.pdf-148-Unknown
Genes (15): BCL2A1, BRD9, GLRX3, HEXB, LILRB3, MTRR, NPR3, PPP1CC, PXMP2, RPL19, RTL10, RXFP1, SKP2, TMCC2, TPST2

Column: msag258_supplementary_data.pdf-149-AU018091
Genes (18): EI24, FBXO27, FSCN2, HYDIN, KLHDC4, LEUTX, LTAP1, MEIOSIN, MRM1, OR3A2, PCTP, PDPR, PPP2R1A, SLFN11, STAT3, TCEAL8, WSB1, YWHAQ

Column: msag258_supplementary_data.pdf-150-KIAA1257
Genes (14): ABLIM1, ASB14, CEP192, CFAP46, DST, FLI1, LAMA3, MUC5B, OVCA2, RIPK1, SEC31B, SERPINB13, SLC22A11, TCIRG1

Column: msag258_supplementary_data.pdf-151-TBC1D22B
Genes (17): CHST3, CSMD1, GSR, GTSE1, ITGAL, LIN28A, METRN, MUC12, OR4C15, OR4C6, PLPP5, RHBDL1, RPL19, RPS15A, TMEM184A, ZBED8L, ZNF75A

Column: msag258_supplementary_data.pdf-152-EIF1B
Genes (19): AADAC, ABHD10, ABI3BP, ADPRH, CPA3, DNMT3L, EEF1A1, HTR3E, MARCO, MOB4, NAALADL2, PHACTR4, PTPRU, RPL6, RPL7, RPS8, SP100, SYF2, TSPEAR

Column: msag258_supplementary_data.pdf-153-DARS
Genes (19): AGMO, AKR1B10, AP1S2, AVL9, GALNT11, GIMAP8, HAT1, HNRNPH1, INPP1, LAMB4, MAN1A2, MTIF3, PGAM1, RAN, RPL37, SLC40A1, SUMO1, TARP, TMEM183A

Column: msag258_supplementary_data.pdf-154-SLAMF8
Genes (18): ACOT11, AQP12B, ATP5F1A, BCDIN3D, CD1B, CD58, CRTC2, ERH, FCRL2, GBP1, GON4L, GTF2F2, IQGAP3, JAK1, METTL9, OVGP1, S100A6, ST3GAL3

Column: msag258_supplementary_data.pdf-155-TNIP2
Genes (15): ARPC3, BRCC3, COL25A1, CSN2, FTL, GLUL, GSTCD, HERC6, IL4R, MAN2B2, PSMC6, RPS23, TMPRSS11B, UGT2B4, WTAP

Column: msag258_supplementary_data.pdf-156-NAP1L1
Genes (21): AFF3, BEX3, CCDC138, CD163, COQ10B, DHX15, EFCAB6, FBXL14, FIGLA, KLRC1, KLRF1, NLRC4, NT5DC4, OTOF, PAEP, RPL6, RPS4X, SLC15A5, SNU13, SULT6B1, TEAD2

Column: msag258_supplementary_data.pdf-157-MRPS2
Genes (15): ANKLE1, BTNL9, EXOC6B, GLUL, HMGN1, HMMR, IFT57, MDGA2, RMND5B, RNASE9, RPS15, ST13, TBC1D26, TMEM167A, ZNF608

Column: msag258_supplementary_data.pdf-158-FAM114A2
Genes (15): BAG1, COQ6, FLVCR2, GJA10, IFNA5, KCNK13, LYPLA1, PPFIA1, PRDM9, RAD51B, RPL7, RPL8, SNTG2, SPATA31E1, SPATA31F3

Column: msag258_supplementary_data.pdf-159-RPL10
Genes (18): ATF4, CBX1, CCDC28A, CYP11B1, EYA4, LEMD1, MRPL18, MTFR1, NUAK2, NUCLEOLIN, OR10AG1, PPFIA1, RPS23, SKP1, SLC30A8, ULBP3, ZFAND1, ZNF623

Column: msag258_supplementary_data.pdf-160-TMEM150A
Genes (18): AADACL4, ABCC4, AKR1C4, ARHGEF7, DCUN1D2, FAM124A, LDHB, MDH1, MOGAT2, OR52A5, OR5P2, PIEZO2, PTPRA, RPL30, RPS17, SIRPA, SOHLH2, TNFRSF25

Column: msag258_supplementary_data.pdf-161-GUCY2F
Genes (16): ATP5PD, BRAP, DCHS2, DFFA, DNAJA1, EI24, MLKL, OOSP1, OR4D9, OSBP, PINLYP, SLC1A2, TAOK3, TLR2, TPST2, ZNF260

Column: msag258_supplementary_data.pdf-162-KLK6
Genes (16): BTBD2, CCDC125, CD33, CPLANE1, CTU1, EIF4B, ERH, NLRP2, OSCAR, RSRC2, SDHA, STARD6, UBQLN4, WTAP, ZNF444, ZNF606

Column: msag258_supplementary_data.pdf-163-TAMM41
Genes (11): ATP5MG, CACNB1, ERN1, KIF9, KRT16, OSTC, PCTP, SETD2, TEPSIN, TMEM94, TRH

Column: msag258_supplementary_data.pdf-164-Unknown
Genes (14): CCDC197, CINP, CKAP2, EEF1A1, FUS, MIA2, MUC5AC, OPALIN, PPP1CC, SLC22A10, SYT8, TBC1D22B, TNFRSF10A, TRIM43

Column: msag258_supplementary_data.pdf-165-Unknown
Genes (15): BLVRA, BTNL2, DMBT1, FANCE, HSPE1, MCMBP, PKHD1, PRL, RALGDS, RPS15A, RPS3A, SKIC2, TNFRSF21, TSBP1, ZNF33B

Column: msag258_supplementary_data.pdf-166-MSMB
Genes (6): ADRB3, APOBR, MAD1L1, SMG1, WRN, ZNF705D
